Gene lists read by software from the paper's tables and supplementary files (Rummagene). Names were converted to human gene symbols, whatever the organism studied; row order is not kept.

Genes (11): CCDC91 GNA13 HTR7 KLHL42 MPHOSPH6 MRPS35 PCGF5 RGS9 RPP30 RYR2 SMURF2
Column: v1.xml-Table_2-Gene

Genes (8): CCDC91 GNA13 HTR7 KLHL42 MPHOSPH6 MRPS35 PCGF5 SMURF2
Column: v1.xml-Table_3-Gene

Paper: PMC4107465
